Paper: PMC13756529
Gene lists read by software from the paper's tables and supplementary files (Rummagene). Names were converted to human gene symbols, whatever the organism studied; row order is not kept.

Column: mmc1.xlsx-Table_S1-Up-regulated_genes_in_the_second_group
Genes (26): ACTA2 ANAPC5 ANKRD10 ATP5MJ C5orf22 CAVIN2 CCR4 CD3D FTH1 GBA1 GOLPH3 ISCA1 IVL KIF5B LYAR MRPL21 NFXL1 RAB38 RPA3 RPL31 RPL4 SDHB SIAH2 SORT1 SUMO1 ZDHHC23

Column: mmc1.xlsx-Table_S1-Unnamed_1
Genes (58): ACVR2A AGBL3 ANGPTL7 ATP5MC3 CCDC59 CDH10 CIMIP2C CISD1 CLEC2B CNTF EIF4A2 FGFR2 FKBP9 GSTM4 HOXC4 HTR1A HVCN1 KCNH3 LPAR1 LRRC15 MMS19 NCK2 NPFFR2 NUDT9 OVOL1 PADI3 PCSK9 PDZD2 PENK PKP4 PLCH2 PLEKHA8 PLOD1 PODXL POLK PSD4 PSEN1 PSMA4 PUM2 RBBP4 RETNLB RNF17 RPP30 RWDD4 S1PR3 SH2D3C SLC25A44 SLC35E2B SPAG17 SPATA31H1 SZT2 TBCA TCHH THEM4 TIGD4 TSC22D2 VNN2 ZNF33B

Column: mmc1.xlsx-Table_S1-Unnamed_2
Genes (15): CLIC3 COG5 HTR1A IFNK LAMB3 LGTN NPFFR2 PADI3 RWDD4 SLC25A44 SPATA31H1 TBCA TMEM234 TSC22D2 TSNARE1

Column: mmc1.xlsx-Table_S1-Unnamed_3
Genes (26): BLNK BLOC1S1 CFAP45 CISD1 EMC1 GEMIN8 HVCN1 KBTBD7 NDUFAF4 NR2E1 NRBP1 PENK PKP4 PLAT POLK PSD4 PSMB4 SCRIB SH3TC2 SLC10A4 SPAG17 TSC22D2 TUT1 YBX3 ZDHHC13 ZDHHC17

Column: mmc1.xlsx-Table_S1-Unnamed_5
Genes (5): ADAM9 CLIC3 ILKAP OBI1 TMEM237

Column: mmc1.xlsx-Table_S2-Unnamed_1
Genes (13): ALKBH1 ANKRD34A ANXA11 DPYD FEV IL20RA ILKAP LTBR SEMA3F SFRP5 SRSF4 TENM4 UBE2D4

Column: mmc1.xlsx-Table_S2-Unnamed_2
Genes (13): ARAP3 BRDT C2orf78 CASP3 FXYD6 IQCF2 IRAG1 OR52J3 PCLO PGAP4 SLC2A13 ST3GAL5 UBE2D4

Column: mmc1.xlsx-Table_S2-Unnamed_3
Genes (10): AK1 ALKBH1 ATP1A4 BMPR1B C8orf76 OR51V1 OR8D1 PRXL2C TMED7 ZHX1

Column: mmc1.xlsx-Table_S2-Unnamed_4
Genes (17): AGBL3 ARHGAP24 CDH10 CDKN2B DDHD2 DHRS7 FAM53C FXYD6 MICU1 NOSTRIN NR2E1 ORMDL1 PENK PLOD1 RETNLB TMEM175 ZUP1

Column: mmc1.xlsx-Table_S2-Unnamed_5
Genes (6): HTR3E PDZRN4 PGAP4 PRUNE2 PTBP2 SDHAF2
